Paper: PMC8854716
Source: Rummagene, which extracts columns of genes from supplementary tables. Genes are given as human symbols even where the study used another organism, and not in the table's order.

Column: 41467_2022_28639_MOESM6_ESM.xlsx-Supplementary_Data_3-Unnamed_1
Caption: view, we carried out the analysis on combined data from the ten Olink panels (89**3**)  Supplementary Data 3
Genes (539): AARSD1 ACE2 ACP5 ACP6 ACVRL1 ADAM22 ADAM23 ADGRE2 ADGRG1 ADM AGER AGR2 AGR3 AGRP AHCY AKT1S1 ALCAM ALDH1A1 ALDH3A1 ANGPT2 ANGPTL1 ANGPTL3 ANPEP ANXA10 ANXA11 ANXA4 AOC1 APBB1IP APEX1 APOM AREG ARG1 ARHGEF12 ASGR1 ATG4A AXIN1 AXL AZU1 BACH1 BAG6 BAMBI BANK1 BCAN BCR BID BLMH BMP4 BOC BST2 BTN3A2 C1QTNF1 C2 CA12 CA13 CA14 CA3 CA5A CALCA CAMKK1 CANT1 CAPG CASP3 CASP8 CBL CBLIF CCDC80 CCL11 CCL14 CCL15 CCL17 CCL18 CCL2 CCL20 CCL23 CCL27 CCL3 CCL4 CCL7 CCL8 CD163 CD164 CD1C CD244 CD274 CD2AP CD300C CD300LF CD302 CD38 CD40 CD5 CD59 CD6 CD63 CD79B CD93 CDCP1 CDH1 CDH17 CDH2 CDH5 CDH6 CDSN CEACAM8 CES1 CETN2 CFC1 CFHR5 CHI3L1 CKAP4 CLEC10A CLEC1A CLEC1B CLEC4A CLEC4C CLEC4D CLEC5A CLEC6A CLEC7A CLSTN2 CNTN1 CNTN2 CNTN5 COL18A1 COL1A1 COL4A1 COMP CPA1 CPB1 CR2 CRADD CRH CRIPTO CRTAC1 CSF1 CSF3 CST3 CSTB CTSC CTSD CTSH CTSL CTSO CTSZ CX3CL1 CXADR CXCL10 CXCL11 CXCL16 CXCL5 CXCL8 CXCL9 DAPP1 DCBLD2 DCN DCTN1 DDAH1 DDC DECR1 DEFA1 DFFA DKK1 DKK4 DLK1 DNER DPEP1 DPP7 DRAXIN DSG3 DSG4 EDA2R EDAR EFNA4 EGFL7 EGLN1 EIF4B ENAH ENPP7 ENTPD5 ENTPD6 EPHB4 ERBIN EREG EZR F11 F11R F2R F3 FABP2 FABP4 FABP9 FAM3C FAS FBP1 FCAR FCGR2A FCGR3B FCRL2 FETUB FGF19 FGR FKBP4 FKBP5 FLI1 FLT3LG FOSB FOXO1 FRZB FST GALNT10 GALNT2 GAS6 GCNT1 GDF15 GDF2 GFRA1 GFRA3 GGT5 GH1 GLO1 GPC5 GPNMB GRAP2 GRN GZMA HAO1 HAVCR1 HBEGF HCLS1 HEXIM1 HGF HMOX1 HMOX2 HNMT HPGDS HS3ST3B1 HS6ST1 HSD11B1 HSPB1 ICAM1 ICAM2 IDUA IFI30 IFNL1 IFNLR1 IGFBP1 IGFBP2 IGFBP3 IGFBP7 IGFBPL1 IGSF3 IKBKG IKZF2 IL10 IL12RB1 IL15 IL15RA IL16 IL17C IL17RA IL17RB IL18BP IL18R1 IL1R1 IL1R2 IL22RA1 IL2RA IL32 IL33R IL36R IL4R IL5RA IL6 IL6R IL7 INPPL1 IRAK4 IRF9 ITGA11 ITGA6 ITGB2 ITGB6 ITGB7 ITM2A KAZALD1 KIFBP KIT KITLG KLB KLK10 KLRD1 KRT19 KYNU LAG3 LAMP3 LAT2 LAYN LCN2 LDLR LEP LEPR LGALS3 LGALS4 LGALS8 LGALS9 LIFR LILRA5 LILRB1 LILRB2 LILRB4 LRIG1 LRP1 LRP11 LRPAP1 LRRN1 LTA LTA4H LTBP2 LTBP3 LTBR LYAR LYVE1 MAD1L1 MAP2K6 MAP4K5 MATN3 MAX MB MBL2 MCFD2 MDGA1 MERTK MET MILR1 MME MMP1 MMP10 MMP12 MMP3 MMP7 MMP9 MPO MSR1 MSTN NADK NBN NCF2 NECTIN2 NEFL NFATC1 NFKBIE NGF NID1 NINJ1 NMNAT1 NOMO1 NOS3 NPDC1 NPM1 NPPB NPTXR NRP2 NTRK2 NTRK3 NUB1 NUCB2 OLR1 OSCAR OSM PAG1 PAPPA PCDH17 PCSK9 PDCD1LG2 PDGFC PDGFRA PFDN2 PGF PGLYRP1 PHOSPHO1 PIGR PIK3AP1 PILRB PLAT PLAU PLAUR PLIN1 PLXDC1 PLXNA4 PLXNB1 PLXNB2 PLXNB3 PMVK PODXL2 PON2 PON3 PPP1R9B PPP3R1 PRDX5 PREB PRELP PRKCQ PRKRA PROC PROK1 PRSS2 PRSS27 PRSS8 PRTFDC1 PRTN3 PTK7 PTN PTS PTX3 PVALB PVR PXN QDPR RARRES2 RASSF2 REG1A REG4 REN RETN RGMA RGMB RNASE3 ROBO2 RPS6KB1 RSPO1 S100A12 S100P SAA4 SCARB2 SCARF2 SCGB3A2 SELE SELP SEMA4C SERPINA12 SERPINA9 SERPINE1 SFRP1 SFTPD SH2B3 SH2D1A SIGLEC1 SIGLEC10 SIGLEC6 SIGLEC9 SIRPA SIT1 SKAP1 SLAMF7 SLAMF8 SLITRK2 SMOC1 SMPD1 SNAP23 SNCG SOD2 SORT1 SOST SPARCL1 SPOCK1 SPON1 SPON2 SPP1 SRC SRPK2 SSC4D ST3GAL1 ST6GAL1 STC1 STK4 STX8 SULT1A1 SULT2A1 SUMF2 TACSTD2 TAFA5 TANK TBCB TCN2 TDRKH TFF2 TFF3 TFPI TGFA TGFB1 TGFBI TGM2 THBD THBS2 THBS4 THOP1 TIMD4 TIMP1 TIMP4 TINAGL1 TMPRSS5 TNC TNF TNFRSF10A TNFRSF10B TNFRSF11A TNFRSF11B TNFRSF12A TNFRSF13B TNFRSF14 TNFRSF1A TNFRSF1B TNFRSF9 TNFSF10 TNFSF11 TNFSF12 TNFSF13B TNNI3 TRAF2 TREM1 TRIM21 TSHB TXNDC5 TYMP ULBP2 USP8 VAMP5 VCAM1 VCAN VEGFA VSIG2 VSTM1 VWF WASF1 WNT9A WWP2 YES1 ZBTB16 ZBTB17

Column: 41467_2022_28639_MOESM6_ESM.xlsx-Supplementary_Data_3-Unnamed_3
Caption: view, we carried out the analysis on combined data from the ten Olink panels (89**3**)  Supplementary Data 3
Genes (535): AARSD1 ACE2 ACP5 ACP6 ACVRL1 ADAM22 ADAM23 ADGRE2 ADGRG1 ADM AGER AGR2 AGR3 AGRP AHCY AKT1S1 ALCAM ALDH1A1 ALDH3A1 ANGPT2 ANGPTL1 ANGPTL3 ANPEP ANXA10 ANXA11 ANXA4 AOC1 APBB1IP APEX1 APOM AREG ARG1 ARHGEF12 ASGR1 ATG4A AXIN1 AXL AZU1 BACH1 BAMBI BANK1 BCAN BCR BID BLMH BMP4 BOC BST2 BTN3A2 C1QTNF1 C2 CA12 CA13 CA14 CA3 CA5A CALCA CAMKK1 CANT1 CAPG CASP3 CASP8 CBL CBLIF CCDC80 CCL11 CCL14 CCL17 CCL18 CCL2 CCL20 CCL23 CCL27 CCL4 CCL7 CCL8 CD163 CD164 CD1C CD244 CD274 CD2AP CD300C CD300LF CD302 CD38 CD40 CD5 CD59 CD6 CD63 CD79B CD93 CDCP1 CDH1 CDH17 CDH2 CDH5 CDH6 CEACAM8 CES1 CETN2 CFC1 CFHR5 CHI3L1 CKAP4 CLEC10A CLEC1A CLEC1B CLEC4A CLEC4C CLEC4D CLEC5A CLEC6A CLEC7A CLSTN2 CNTN1 CNTN2 CNTN5 COL18A1 COL1A1 COL4A1 COMP CPA1 CPB1 CR2 CRADD CRH CRIPTO CRTAC1 CSF1 CSF3 CST3 CSTB CTSC CTSD CTSH CTSL CTSO CTSZ CX3CL1 CXADR CXCL10 CXCL11 CXCL16 CXCL5 CXCL8 CXCL9 DAPP1 DCBLD2 DCN DCTN1 DDAH1 DDC DECR1 DEFA1 DFFA DKK1 DKK4 DLK1 DNER DPEP1 DPP7 DRAXIN DSG3 DSG4 EBI3 EDA2R EDAR EFNA4 EGFL7 EGLN1 EIF4B ENAH ENPP7 ENTPD5 ENTPD6 EPHB4 ERBIN EREG EZR F11 F11R F2R F3 FABP2 FABP4 FABP9 FAM3C FAS FBP1 FCAR FCGR2A FCGR3B FCRL2 FETUB FGF19 FGR FKBP4 FKBP5 FLI1 FLT3LG FOSB FOXO1 FRZB FST GALNT10 GALNT2 GAS6 GCNT1 GDF15 GDF2 GFRA1 GFRA3 GGT5 GH1 GLO1 GPC5 GPNMB GRAP2 GRN GZMA HAO1 HAVCR1 HBEGF HCLS1 HEXIM1 HGF HMOX1 HMOX2 HNMT HPGDS HS3ST3B1 HS6ST1 HSD11B1 HSPB1 ICAM1 ICAM2 IDUA IFI30 IFNL1 IFNLR1 IGFBP1 IGFBP2 IGFBP3 IGFBP7 IGFBPL1 IGSF3 IKBKG IKZF2 IL10 IL12A IL12RB1 IL15 IL15RA IL16 IL17C IL17RA IL17RB IL18BP IL18R1 IL1R1 IL1R2 IL22RA1 IL2RA IL32 IL33R IL36R IL4R IL5RA IL6 IL6R IL7 INPPL1 IRAK4 IRF9 ITGA11 ITGA6 ITGB2 ITGB6 ITGB7 ITM2A KAZALD1 KIFBP KIT KITLG KLB KLK10 KLRD1 KRT19 KYNU LAG3 LAMP3 LAT2 LAYN LCN2 LDLR LEP LEPR LGALS3 LGALS4 LGALS8 LGALS9 LIFR LILRA5 LILRB1 LILRB2 LILRB4 LRIG1 LRP1 LRP11 LRPAP1 LRRN1 LTA LTA4H LTBP2 LTBP3 LTBR LYAR LYVE1 MAD1L1 MAP2K6 MAP4K5 MATN3 MAX MB MBL2 MCFD2 MDGA1 MERTK MET MILR1 MME MMP1 MMP10 MMP12 MMP3 MMP7 MMP9 MPO MSR1 MSTN NADK NBN NCF2 NECTIN2 NEFL NFATC1 NFKBIE NGF NID1 NINJ1 NMNAT1 NOMO1 NOS3 NPDC1 NPM1 NPPB NPTXR NRP2 NTRK2 NTRK3 NUB1 NUCB2 OLR1 OSCAR OSM PAG1 PAPPA PCDH17 PCSK9 PDCD1LG2 PDGFC PDGFRA PFDN2 PGF PGLYRP1 PHOSPHO1 PIGR PIK3AP1 PILRB PLAT PLAU PLAUR PLIN1 PLXDC1 PLXNA4 PLXNB1 PLXNB2 PLXNB3 PMVK PODXL2 PON2 PON3 PPP1R9B PPP3R1 PRDX5 PREB PRELP PRKCQ PRKRA PROC PROK1 PRSS2 PRSS27 PRSS8 PRTFDC1 PRTN3 PTK7 PTN PTS PTX3 PVALB PVR PXN QDPR RARRES2 RASSF2 REG1A REG4 REN RETN RGMA RGMB RNASE3 ROBO2 RPS6KB1 RSPO1 S100A12 S100P SAA4 SCARB2 SCARF2 SCGB3A2 SELE SELP SEMA4C SERPINA12 SERPINA9 SERPINE1 SFRP1 SFTPD SH2B3 SH2D1A SIGLEC1 SIGLEC10 SIGLEC6 SIGLEC9 SIRPA SIT1 SKAP1 SLAMF7 SLAMF8 SLITRK2 SMOC1 SMPD1 SNAP23 SNCG SORT1 SOST SPARCL1 SPOCK1 SPON1 SPON2 SPP1 SRC SRPK2 SSC4D ST3GAL1 ST6GAL1 STC1 STK4 STX8 SULT1A1 SULT2A1 SUMF2 TACSTD2 TAFA5 TANK TBCB TCN2 TDRKH TFF2 TFF3 TFPI TGFA TGFB1 TGFBI TGM2 THBD THBS2 THBS4 THOP1 TIMD4 TIMP1 TIMP4 TINAGL1 TMPRSS5 TNC TNFRSF10A TNFRSF10B TNFRSF11A TNFRSF11B TNFRSF12A TNFRSF13B TNFRSF14 TNFRSF1A TNFRSF1B TNFRSF9 TNFSF10 TNFSF11 TNFSF12 TNFSF13B TNNI3 TRAF2 TREM1 TRIM21 TSHB TXNDC5 TYMP ULBP2 USP8 VAMP5 VCAM1 VCAN VEGFA VSIG2 VSTM1 VWF WASF1 WNT9A WWP2 YES1 ZBTB16 ZBTB17
